Paper: PMC13597510 (part 2 of 2)
Source: Rummagene, which extracts columns of genes from supplementary tables. Genes are given as human symbols even where the study used another organism, and not in the table's order.

Column: 41467_2026_75231_MOESM19_ESM.xlsx-Supplementary_Data_17-names
Genes (1701): A1BG A2M A4GALT AAMP AASS ABCA1 ABCA6 ABCC4 ABHD17A ABLIM1 ABR ACADVL ACBD3 ACKR3 ACLY ACOT7 ACP5 ACTB ACTG1 ACTN1 ACTN4 ACTR2 ACVRL1 ADAM9 ADAMDEC1 ADAMTS1 ADAMTS2 ADAMTS7 ADAMTS9 ADAP2 ADCY3 ADD1 ADGRA2 ADGRB3 ADGRE5 ADGRL2 ADGRL3 ADH1B ADH5 ADIRF ADM ADRA1A ADSS2 AEBP1 AFAP1L2 AFF3 AHNAK AHR AKAP12 AKAP13 AKR1B1 AKR1C1 AKR7A2 AKT1 ALAS1 ALDH1A3 ALKAL2 ALKBH5 ALKBH7 ALS2CL ALYREF AMD1 AMPH ANAPC11 ANGPT1 ANGPTL1 ANGPTL2 ANGPTL4 ANK2 ANK3 ANKMY2 ANKRD13D ANO1 ANPEP ANTKMT ANTXR1 ANXA1 ANXA11 ANXA2 ANXA5 ANXA6 AOC3 AOPEP AP1S1 AP2M1 AP2S1 APCDD1 APOC1 APOD APOE APOLD1 APP APPL1 ARCN1 ARF1 ARF3 ARF4 ARF5 ARFIP1 ARHGAP1 ARHGAP10 ARHGAP15 ARHGAP17 ARHGAP24 ARHGAP29 ARHGAP42 ARHGDIA ARHGEF17 ARHGEF2 ARID3A ARID5A ARID5B ARL2 ARL3 ARL6IP1 ARL6IP4 ARL6IP5 ARLN ARPC2 ARPC3 ARPC4 ARPC5 ASAH1 ASB13 ASXL1 ATF3 ATF4 ATOX1 ATP1A2 ATP1B1 ATP1B2 ATP1B3 ATP2A2 ATP2B1 ATP2B4 ATP5F1A ATP5F1B ATP5F1D ATP5F1E ATP5IF1 ATP5MC2 ATP5MC3 ATP5MF ATP5MG ATP5MJ ATP5PB ATP5PD ATP5PO ATP6V0B ATP6V0C ATPAF1 ATRAID AURKAIP1 B2M B3GAT3 BACC1 BACE2 BAMBI BANF1 BASP1 BAX BBLN BCAR1 BCL3 BCL7C BCL9L BDKRB2 BEX3 BGN BIN1 BIRC2 BIRC6 BLOC1S1 BLVRB BMP4 BMP5 BMP7 BMPER BMPR1B BOC BOD1L1 BRD2 BRI3 BSCL2 BSG BST2 BTF3 BTG1 BTG2 BZW2 C11orf96 C12orf57 C19orf53 C1QBP C1QTNF2 C1QTNF6 C1orf122 C1orf21 C3 C7 CABIN1 CABP1 CACNA2D1 CALD1 CALM1 CALM2 CALR CALU CAMK2N1 CAMTA1 CANX CAP1 CAP2 CAPN2 CAPNS1 CAPZB CARD16 CARD19 CARHSP1 CARMIL1 CASC3 CASQ2 CAT CAV1 CAV2 CAVIN1 CAVIN3 CBL CBLB CBX3 CBX5 CBX6 CCDC102B CCDC186 CCDC3 CCDC85B CCL11 CCL2 CCM2 CCN1 CCN2 CCND1 CCND2 CCNL1 CCT3 CCT7 CD151 CD248 CD276 CD4 CD40 CD44 CD59 CD63 CD81 CD82 CD9 CD99 CDC25B CDC37 CDC42EP3 CDC42EP5 CDC42SE1 CDH11 CDH6 CDK6 CDKN1A CDKN1B CDKN1C CDKN2A CDKN2AIP CDS2 CDV3 CEBPB CEBPD CERCAM CERS6 CFAP36 CFD CFDP1 CFH CFL1 CGGBP1 CHCHD10 CHD3 CHD4 CHKB CHL1 CHLSN CHMP4A CHORDC1 CHRDL1 CHST1 CIB1 CIRBP CISD3 CITED2 CIZ1 CKAP4 CKB CKLF CLCF1 CLEC11A CLEC3B CLIC1 CLIC4 CLIP2 CLMP CLSTN2 CLTA CLU CMC1 CNN2 CNN3 CNNM2 CNOT12 CNTN4 COA4 COBLL1 COL18A1 COL1A1 COL1A2 COL27A1 COL3A1 COL4A1 COL5A1 COL5A2 COL6A1 COL6A2 COL7A1 COMMD4 COMMD6 COMT COPG1 COPS9 COPZ2 COX14 COX4I1 COX4I2 COX5A COX5B COX6A1 COX6B1 COX7A1 COX7B COX7C COX8A COXFA4 COXFA4L2 CPE CPNE1 CPNE3 CPT1B CREB3L1 CREB5 CRIM1 CRIP1 CRIP2 CRISPLD2 CRTAP CRTC3 CSF1 CSK CSNK1G2 CSPG4 CSRNP3 CSRP1 CSRP2 CST3 CTBP1 CTDNEP1 CTDSP1 CTDSP2 CTDSPL CTSA CTSB CTSC CTSD CTSF CTSK CTSL CTSZ CTTN CTTNBP2 CTXN1 CUTA CX3CL1 CXCL14 CXXC5 CYB561 CYB5R3 CYBA CYC1 CYGB CYP7B1 CYSTM1 DAAM2 DACH1 DACT3 DAD1 DAP DARS1 DAZAP2 DBI DBN1 DBP DCHS1 DCN DCTN1 DCTN3 DDB1 DDIT3 DDIT4 DDX39B DDX3X DEK DENND2B DEPP1 DGKB DGKH DHRS4 DHX30 DIPK1A DIXDC1 DKK3 DLL1 DMAC1 DMD DMKN DMPK DNAJA1 DNAJB1 DNAJC19 DNAJC21 DOCK8 DOK6 DPM3 DPT DPYSL2 DPYSL3 DRAM1 DRAP1 DRC12 DSE DSTN DTWD1 DTX3 DTX4 DUSP1 DUT DYNC1LI1 DYNLL1 ECH1 ECI1 ECM1 EDIL3 EDNRA EEF1A1 EEF1D EEF1G EEF2 EFEMP1 EFEMP2 EFNB1 EGFR EGLN3 EGR1 EHD2 EID1 EIF1 EIF2AK4 EIF2S2 EIF3F EIF3G EIF4A1 EIF4A2 EIF4G1 EIF4G2 EIF4H EIF5A EIF6 ELL2 ELN ELOB EMID1 EMILIN1 EML1 EMP1 EMP3 ENAH ENC1 ENG ENO1 ENTPD1 ENTPD3 EPAS1 EPB41L1 EPC2 EPHA3 EPHA7 EPHX1 ERP29 ESAM ESD ETS1 EVA1B EXOC7 F10 F2R F3 FAAP20 FADS3 FAH FAM114A1 FAM162B FAM20C FAM241A FAM50A FAM53C FARP1 FAS FAU FBLN1 FBLN2 FBN1 FBN2 FBXL22 FBXO3 FBXO9 FCGRT FDFT1 FERMT2 FEZ1 FGF13 FGFR1 FGL2 FHIP2B FHIT FILIP1 FILIP1L FIS1 FKBP10 FKBP4 FKBP5 FKBP8 FKBP9 FLII FLNA FLOT1 FMC1 FN1 FNBP1 FNDC3B FOS FOSB FOXF1 FOXO3 FOXS1 FRK FRZB FSCN1 FSTL1 FTH1 FTL FUS FXYD1 FXYD6 FYTTD1 FZD7 G6PD GABARAP GABARAPL1 GABRG1 GADD45A GADD45B GADD45G GALNT15 GAMT GAPDH GAS6 GAS7 GBGT1 GBP1 GBP2 GDF15 GDI1 GDI2 GEM GFPT2 GGT5 GHR GJA4 GJC1 GLI3 GLIPR2 GLIS3 GLO1 GLRX5 GLT8D2 GLUD1 GLUL GMFG GNAI1 GNAI2 GNAS GNB1 GNG11 GNG5 GNPDA1 GOLGA2 GOLIM4 GOLM2 GOPC GPC1 GPI GPNMB GPR63 GPRC5B GPRC5C GPS1 GPX1 GPX3 GPX4 GRAMD1A GRAMD2B GRB10 GRHPR GRIA4 GRID1 GRIP2 GRM8 GRN GRSF1 GSDMD GSN GSTK1 GSTP1 GTF2I GUCY1B1 GUK1 GULP1 GYPC H1-0 H1-10 H1-4 H2AC6 H2AJ H2AX H2AZ2 H3-3A H3-3B H4C3 HAAO HAPLN1 HCFC1R1 HDAC5 HDGF HEBP1 HEBP2 HEG1 HERPUD1 HES1 HEXB HEXIM1 HEY2 HIC1 HIGD2A HINT2 HIPK2 HK1 HLA-A HLA-B HLA-C HLA-E HLA-F HM13 HMCES HMG20B HMGB2 HMGN2 HNRNPA0 HNRNPAB HNRNPD HNRNPL HNRNPUL1 HNRNPUL2 HOPX HOXA10 HOXA11 HOXB2 HPCAL1 HS3ST1 HSBP1 HSDL2 HSP90AA1 HSPA1A HSPA1B HSPA2 HSPA5 HSPA8 HSPB1 HSPB2 HSPB8 HTATSF1 HTR1F HTRA1 IARS2 ID1 ID2 ID3 ID4 IER2 IER3 IER3IP1 IER5 IER5L IFI27 IFI27L2 IFITM1 IFITM2 IFITM3 IFNGR2 IFRD1 IGF2R IGFBP4 IGFBP5 IGFBP6 IGFBP7 IK IKBIP IL16 IL17B IL34 ILF3 INAFM1 INF2 ING1 INSYN2A IQGAP1 IRAG1 IRF1 IRF2BP2 IRF2BPL IRF8 ISCU ISOC2 ISYNA1 ITGA11 ITGA8 ITGB1BP1 ITGB5 ITIH5 ITM2A ITM2B ITM2C ITPRIPL2 JAK1 JAM3 JDP2 JOSD2 JUN JUNB JUND JUP KANK2 KCNH2 KCNK6 KCNMB2 KDELR1 KDM5B KHDRBS1 KHDRBS3 KIAA0930 KIAA1217 KIF13A KIF22 KIFC3 KIRREL1 KLF10 KLF2 KLF3 KLF4 KLF6 KLHDC3 KLHDC8B KLHL23 KMT2A KMT2C KMT5A KNOP1 KPNB1 KREMEN1 KRTCAP2 LAMA2 LAMA3 LAMA4 LAMA5 LAMB1 LAMB2 LAMC1 LAMC3 LAMTOR4 LAPTM4B LASP1 LBH LGALS1 LGALS3 LGALS3BP LGALSL LGI4 LGMN LHFPL6 LIMA1 LIMS2 LINGO1 LITAF LIX1L LMNA LMO4 LOX LOXL2 LPP LRFN5 LRMDA LRP1 LRRC23 LRRC32 LRRC3B LRRFIP1 LRRN4CL LSM7 LSP1 LTBP3 LTBP4 LTBR LUM LURAP1L LY6E LYSMD2 LZTS2 MACROH2A1 MAEA MAF MAF1 MAFB MAFF MAGED2 MAMDC2 MAML2 MAML3 MAN2B1 MANF MAP1LC3A MAP1LC3B MAP2K2 MAP3K7CL MAP7D1 MAPRE2 MARCKS MARCKSL1 MARK1 MARVELD1 MAST4 MAT2A MATN2 MAZ MBNL1 MCL1 MCRIP1 MCTP1 MCTP2 MDH1 MDH2 MEA1 MED13L MED29 MEF2B MEF2C MEIS3 MESD METTL26 MFAP2 MFAP5 MFGE8 MGLL MGMT MGP MGST1 MGST2 MGST3 MICOS10 MICOS13 MICU3 MIDN MIF MITF MKNK2 MLEC MMP11 MMP14 MMP2 MMP24OS MOB2 MORF4L1 MPC1 MPG MPHOSPH8 MPRIP MRC2 MRFAP1 MRGPRF MRPL11 MRPL21 MRPL34 MRPL51 MRPL52 MRPL55 MRPL57 MRPS21 MRPS24 MRPS26 MRPS34 MRPS6 MSL1 MSN MSRB2 MT1A MT1E MT1M MT1X MT2A MTCL2 MTDH MTLN MTPN MVP MXD4 MXRA7 MXRA8 MYADM MYH9 MYL12A MYL6 MYL9 MYLIP MYLK MYO1B MYO1C MYOM1 MZT2A MZT2B NAA38 NAP1L4 NAPA NARS1 NASP NAV1 NAXE NBEA NBL1 NCALD NCK2 NCKAP5 NDN NDUFA1 NDUFA10 NDUFA11 NDUFA13 NDUFA2 NDUFA8 NDUFAB1 NDUFB1 NDUFB11 NDUFB2 NDUFB3 NDUFB6 NDUFB7 NDUFB9 NDUFC2 NDUFS5 NDUFS6 NDUFS7 NDUFV1 NEDD8 NEDD9 NELFB NELFE NENF NES NET1 NEURL1B NFATC2 NFIA NFIC NFIX NFKBIA NFKBIZ NGF NHERF1 NHERF2 NHSL1 NICOL1 NID1 NINJ1 NKAIN3 NKX2-3 NLGN1 NME1 NME2 NME3 NME4 NMNAT2 NNMT NOL7 NONO NOP10 NOP53 NOSIP NPC2 NPTN NPY1R NQO1 NR1D1 NR2F1 NR2F2 NR2F6 NR3C1 NR4A1 NRARP NRGN NSD3 NT5C NT5C3B NT5DC2 NTAN1 NTF3 NTN4 NTNG1 NTRK2 NTRK3 NUBP2 NUCB1 NUCKS1 NUDC NUDT3 NUFIP2 NUPR1 NUTF2 NXF1 OAF OAT OAZ1 OAZ2 OCIAD1 ODC1 OGFR OGN OMD OPTN OR51E1 ORMDL2 OS9 OSBPL10 OSBPL1A OST4 OTULINL OXA1L P4HA2 P4HB PABIR1 PABPC1 PABPN1 PACS1 PAIP1 PALLD PALM2AKAP2 PAM PAMR1 PAPLN PAPPA PAPSS2 PBXIP1 PCBP1 PCBP3 PCDH1 PCDH18 PCDH7 PCED1A PCNX1 PCOLCE PCYOX1 PDCD6 PDCL PDE1A PDE3B PDE4D PDE5A PDE6D PDE7B PDGFA PDGFRA PDGFRB PDIA3 PDIA5 PDK4 PDLIM2 PDLIM3 PDLIM4 PDLIM7 PDZRN3 PEBP1 PEDS1 PELI1 PEPD PERP PET100 PFKL PFN1 PGLS PGM5 PHB2 PHC2 PHGR1 PHLDA1 PHLDA2 PHLDA3 PHPT1 PID1 PIK3IP1 PIK3R1 PINK1 PITPNC1 PITX1 PKDCC PKIG PKM PKN1 PLA2G2A PLAAT4 PLAC9 PLAT PLAU PLEC PLEKHA3 PLEKHG2 PLEKHH3 PLEKHO1 PLIN2 PLIN3 PLK2 PLOD1 PLOD2 PLP2 PLPP3 PLS3 PLTP PMEPA1 PML PMP22 PNKD PNMA1 PNRC1 PNRC2 POLD4 POLG2 POLR1D POLR2A POLR2E POLR2L POSTN PPARG PPDPF PPFIBP1 PPIA PPIB PPP1CB PPP1R10 PPP1R12C PPP1R14A PPP1R14B PPP1R15A PPP1R18 PPP2CA PPP2R1A PPP2R5A PRAF2 PRDM6 PRDX2 PRDX5 PRELID1 PRELP PREX2 PRICKLE1 PRICKLE2 PRKAR2B PRKCSH PRMT1 PRPF6 PRPF8 PRR16 PRR5 PRRC2A PRSS23 PRUNE2 PSAP PSD3 PSENEN PSIP1 PSMA5 PSMA7 PSMB10 PSMB3 PSMB8 PSMB9 PSMD2 PSMD4 PSMD8 PSME1 PSMF1 PSMG2 PTCH1 PTGDR2 PTGS1 PTK2 PTMA PTMS PTOV1 PTP4A2 PTPA PTPN9 PTPRG PTPRK PTPRM PTTG1IP PURA PWWP3A PYCARD RAB11B RAB14 RAB18 RAB2A RAB31 RAB34 RAB6A RABAC1 RAC1 RAD23B RAD50 RALA RALBP1 RALY RANBP1 RARRES2 RASD1 RASGRP2 RASL11A RASSF1 RBBP4 RBBP7 RBFOX1 RBIS RBMS3 RBMX RBP1 RBPMS RCAN2 RCN2 RCN3 RCSD1 REEP2 REX1BD REXO2 RFTN1 RFXANK RGS10 RGS16 RGS3 RGS5 RGS6 RGS7BP RHBDF1 RHOA RHOB RHOBTB3 RHOC RHOQ RHOT2 RIN2 RIPOR1 RIPOR2 RNASEK RNF130 RNF150 RNF181 RNF187 RNF220 ROBO1 ROCK2 ROMO1 RORA RRAD RRAGA RRAS RRBP1 RRP36 RSBN1L RSRP1 RSU1 RTF1 RTL8A RTL8C RTN4 RUNX1 RUNX1T1 RWDD1 RYK S100A10 S100A11 S100A13 S100A16 S100A4 S100A6 S1PR3 SALL1 SAMD11 SAMHD1 SAP18 SAT1 SAT2 SCAND1 SCARA5 SCARF2 SDC2 SDC3 SDF2L1 SDHA SDHB SDK1 SDR39U1 SEC61B SEC61G SELENOH SELENOM SELENOS SELENOW SEPTIN10 SEPTIN11 SEPTIN4 SEPTIN5 SEPTIN7 SEPTIN9 SERF2 SERPINA3 SERPINB6 SERPINE1 SERPINE2 SERPINF1 SERPING1 SERPINH1 SERPINI1 SERTAD1 SESN1 SET SF3B2 SF3B5 SFPQ SFRP2 SFXN3 SGCB SGCE SGK1 SH3BGRL3 SH3BP5 SH3GLB2 SHFL SHISA5 SHROOM1 SIK3 SIPA1L2 SIRAL2 SIVA1 SLC19A2 SLC1A5 SLC22A17 SLC25A43 SLC25A6 SLC26A2 SLC2A3 SLC2A4RG SLC35F1 SLC38A10 SLC38A11 SLC38A2 SLC40A1 SLC5A3 SLC6A1 SLC75A1 SLC8A1 SLCO3A1 SLIT3 SLPI SMARCA4 SMARCC1 SMARCD2 SMARCD3 SMC1A SMDT1 SMIM26 SMIM29 SMIM41 SMOC2 SMTN SNAI1 SNRK SNRNP70 SNRPB SNRPC SNRPD2 SNRPD3 SNRPG SNTA1 SNTB1 SNX17 SNX9 SOCS3 SOD1 SOD2 SOD3 SON SORBS1 SORBS2 SORBS3 SOX4 SOX5 SPARC SPARCL1 SPATA20 SPATS2L SPIDR SPON1 SPON2 SPRY1 SPTAN1 SPTBN1 SQSTM1 SRA1 SRF SRM SRPX SRPX2 SRRM2 SRSF2 SRSF3 SRSF5 SRSF7 SRSF9 SSB SSBP2 SSBP4 ST6GALNAC6 STAT3 STAT6 STIP1 STK24 STK25 STK3 STK39 STMP1 STOM STOML2 STUB1 STX2 SUGT1 SUN1 SUPT16H SURF4 SVIL SYDE1 SYF2 SYNE1 SYTL2 TACC1 TAF10 TAF7 TAFA2 TAGLN2 TALDO1 TAMALIN TAP2 TAPBP TAX1BP3 TBC1D2B TBCB TBX2 TCAF1 TCEA2 TCEAL4 TCEAL9 TCF12 TCF21 TCF4 TCIRG1 TCTN1 TDG TERF2IP TES TESC TET1 TGFB1 TGFBI TGFBR3 TGM2 TGOLN2 THAP11 THBS1 THRA THY1 TIMM13 TIMM17B TIMM8B TIMMDC1 TIMP1 TIMP2 TIMP3 TINAGL1 TIPARP TKT TLE5 TLN1 TM4SF1 TM9SF2 TMA7 TMBIM1 TMEM108 TMEM109 TMEM119 TMEM127 TMEM147 TMEM14B TMEM176A TMEM176B TMEM179B TMEM205 TMEM256 TMEM258 TMEM35B TMEM51 TMEM98 TMSB10 TMSB4X TMTC1 TMTC2 TNFAIP2 TNFRSF10D TNFRSF1A TNFSF12 TNIP1 TNS2 TNXB TOB1 TOMM7 TOP2B TOX TP53BP1 TP53I11 TP53I3 TP53INP2 TPI1 TPM1 TPM2 TPM3 TPM4 TPPP3 TPR TPRG1L TPT1 TRAM1 TRAPPC1 TRAPPC5 TRIM28 TRIM47 TRIM8 TRIOBP TRIP10 TRIP6 TRIR TRMT112 TRPA1 TRPT1 TSC22D1 TSC22D3 TSEN34 TSHZ2 TSPAN2 TSPAN33 TSPO TSR3 TTC28 TUBA1A TUBA1B TUBA1C TUBB TUBB4B TWF2 TWIST2 TWSG1 TXN TXNDC17 TXNIP TXNL1 TXNL4A TYMP UAP1 UBA1 UBA2 UBA52 UBAC1 UBB UBC UBE2D1 UBE2D2 UBE2H UBE2L3 UBE2M UBE2Q2 UBE2R2 UBE2S UBL5 UBN1 UBQLN2 UBR3 UBTF UBXN1 UGP2 UNC5B UNC5C UQCC3 UQCR11 UQCRC1 UQCRC2 UQCRH UQCRQ USP15 USP16 USP22 USP53 VAMP2 VAMP3 VAMP5 VASN VAT1 VCL VCP VDAC1 VEGFA VEGFB VIM VKORC1 VMP1 VOPP1 VPS28 VPS4B VPS51 VPS72 VSIR VSTM4 WASF2 WBP1 WDR1 WDR41 WDR83OS WFDC1 WFS1 WNT4 WRNIP1 WTIP YAP1 YPEL3 YWHAH YWHAQ ZBTB16 ZBTB20 ZBTB7A ZCCHC24 ZEB2 ZFAND5 ZFHX3 ZFP36 ZFP36L1 ZFP36L2 ZKSCAN1 ZMAT3 ZMIZ1 ZNF428 ZNF503 ZNF536 ZNF580 ZNF638 ZNF703 ZSCAN18 ZYX

Column: 41467_2026_75231_MOESM20_ESM.xlsx-Supplementary_Data_18-names
Genes (2088): A2M AAMP ABCA1 ABCA6 ABCA8 ABCA9 ABCC4 ABHD17A ABLIM1 ABR ABTB1 ACAA2 ACADVL ACBD3 ACKR3 ACO2 ACP5 ACSL4 ACTB ACTG1 ACTN1 ACTN4 ACVRL1 ADAM28 ADAM9 ADAMDEC1 ADAMTS1 ADAMTS10 ADAMTS2 ADAMTS7 ADAMTS9 ADAMTSL1 ADAMTSL3 ADAP2 ADAR ADD1 ADGRA2 ADGRE5 ADGRL2 ADH1B ADH5 ADRA1A AEBP1 AFAP1L2 AFF1 AFF3 AHCTF1 AHCYL1 AHI1 AHNAK AHR AHSA1 AIP AKAP12 AKR1A1 AKR1B1 AKT1 AKT3 ALDH16A1 ALKAL2 ALKBH5 ALKBH7 ALYREF AMD1 AMOTL1 AMOTL2 AMPH ANAPC11 ANAPC16 ANAPC5 ANGPTL2 ANGPTL4 ANK2 ANK3 ANKRD10 ANO1 ANOS1 ANPEP ANTKMT ANTXR1 ANXA1 ANXA11 ANXA2 ANXA5 ANXA6 AOC3 AOPEP AOX1 AP1M1 AP1S2 AP2M1 AP2S1 APCDD1 APEX1 APOD APOE APOL1 APOL6 APP APRT ARAP1 ARF1 ARF4 ARF5 ARFGAP3 ARGLU1 ARHGAP1 ARHGAP10 ARHGAP15 ARHGAP20 ARHGAP29 ARHGAP42 ARHGAP6 ARHGEF17 ARHGEF2 ARHGEF25 ARID1B ARID5A ARID5B ARL2BP ARL6IP1 ARL6IP4 ARL8A ARL8B ARLN ARMC8 ARMCX1 ARMCX3 ARNT ARPC1A ARPC3 ARPC4 ARPC5 ARRDC4 ASAH1 ASXL1 ATF3 ATF4 ATF6 ATG4B ATOSA ATOX1 ATP1A1 ATP1A2 ATP1B2 ATP2A2 ATP2B4 ATP5F1A ATP5F1B ATP5F1C ATP5F1D ATP5F1E ATP5IF1 ATP5MC1 ATP5MC2 ATP5MC3 ATP5MG ATP5MJ ATP5PB ATP5PD ATP5PF ATP5PO ATP6AP1 ATP6V0C ATP6V1F ATPAF1 ATRAID ATXN7L3B AURKAIP1 B2M B3GAT3 B3GNT2 BACC1 BACE2 BAG1 BAMBI BANF1 BASP1 BAX BBLN BCAR1 BCL3 BCL7C BCL9L BDH2 BEX3 BIRC2 BIRC6 BLOC1S1 BMF BMP4 BMP7 BMPER BMPR1B BNC2 BNIP3L BOC BOD1L1 BRD2 BRD7 BRI3 BRK1 BSG BST2 BTBD6 BTF3 BTG1 BTG2 BUD23 BZW1 BZW2 C11orf96 C12orf57 C14orf119 C14orf132 C19orf53 C1QBP C1QL1 C1QTNF2 C1R C1S C1orf122 C1orf21 C3 C6orf89 C7 CABIN1 CACYBP CALD1 CALM1 CALM2 CALM3 CALR CALU CAMK1 CAMK1D CAMK2D CAMK2N1 CANX CAPN1 CAPN2 CAPNS1 CARD16 CARHSP1 CARMIL1 CASQ2 CAT CAV1 CAV2 CAVIN1 CAVIN3 CBLB CBX1 CBX3 CBX6 CCDC102B CCDC124 CCDC167 CCDC186 CCDC68 CCDC80 CCDC85B CCDC92 CCL11 CCL2 CCN1 CCN2 CCND1 CCND2 CCNG2 CCNI CCNL1 CCNL2 CCS CCT3 CCT4 CCT5 CCT7 CD151 CD276 CD44 CD55 CD59 CD63 CD81 CD82 CD9 CD99 CDC123 CDC34 CDC37 CDC42EP1 CDCP1 CDH11 CDH6 CDIPT CDK2AP1 CDK4 CDK5RAP3 CDK6 CDKN1B CDKN1C CDS2 CDV3 CEBPB CEBPD CELF2 CENPX CEP85L CERCAM CERS6 CFD CFDP1 CFH CFL1 CGGBP1 CHCHD10 CHCHD2 CHD3 CHD4 CHD9 CHID1 CHL1 CHLSN CHORDC1 CHTOP CIAO2B CIRBP CITED2 CLEC11A CLEC2B CLEC3B CLIC1 CLIC4 CLK1 CLMP CLPTM1L CLTA CLTB CLU CMTM6 CNBP CNN2 CNNM2 CNST CNTNAP2 COA3 COBLL1 COL12A1 COL13A1 COL14A1 COL15A1 COL1A1 COL1A2 COL23A1 COL27A1 COL3A1 COL4A1 COL4A4 COL5A1 COL5A2 COL6A1 COL6A2 COL6A3 COLEC12 COMMD3 COMMD4 COMMD6 COMT COPB1 COPB2 COPE COPG1 COPS2 COPS6 COPS9 COPZ1 COPZ2 COQ4 CORO1B COX4I1 COX4I2 COX5A COX5B COX6A1 COX6B1 COX7A1 COX7A2 COX7B COX7C COX8A COXFA4 COXFA4L2 CPE CPM CPNE2 CPNE3 CPQ CPXM1 CREB5 CREBRF CREBZF CRELD1 CRELD2 CRIM1 CRIP1 CRIP2 CRISPLD2 CROCC CRTAP CRTC3 CRYBG3 CSE1L CSF1 CSK CSKMT CSNK1E CSRNP3 CSRP1 CSRP2 CST3 CSTB CTDNEP1 CTDSP1 CTDSP2 CTDSPL CTSA CTSB CTSC CTSD CTSF CTSK CTSL CTSZ CTXN1 CUTA CX3CL1 CXCL12 CXCL14 CYB5R3 CYBA CYBRD1 CYC1 CYCS CYGB CYP4B1 CYP4X1 CYSLTR1 CYSTM1 CZIB DAAM2 DACH1 DACT1 DACT3 DAD1 DAG1 DAZAP2 DBI DBNDD2 DCAF7 DCHS1 DCLK1 DCN DCTN1 DCTN2 DCTN3 DDAH2 DDIT3 DDOST DDX39B DDX5 DEK DENND2B DEPP1 DGCR6L DGKH DHRS4 DIPK1A DKK3 DLC1 DLL1 DMAC1 DMD DMPK DNAJA1 DNAJB1 DNAJC10 DNAJC8 DNLZ DNPH1 DOCK8 DPM3 DPT DPYSL3 DRAM1 DRAP1 DRC12 DSE DSEL DSTN DTWD1 DTX4 DUSP1 DUT DVL3 DYNC1H1 DYNC1I2 DYNC1LI2 DYNLL1 DYNLRB1 ECH1 ECHS1 ECI1 ECM1 EDF1 EDIL3 EDNRA EDNRB EEF1A1 EEF1B2 EEF1D EEF1G EEF2 EEIG2 EFCC1 EFEMP1 EFEMP2 EGFR EGR1 EHBP1L1 EHD2 EI24 EID1 EIF1 EIF2S2 EIF3D EIF3F EIF3G EIF3H EIF3I EIF3K EIF3L EIF4A1 EIF4A2 EIF4B EIF4G2 EIF4H EIF5A EIF6 ELL2 ELN ELOB ELOC EMC4 EMID1 EMILIN1 EML1 EML2 EMP1 EMP3 ENAH ENC1 ENG ENO1 ENTPD1 ENY2 EPAS1 EPHA7 EPHX1 EPRS1 EPS8 EPSTI1 ERCC1 ERGIC3 ERP29 ESAM ESD ETFB ETS1 EVA1B EXT1 EZH1 F10 F2R F3 FAAP20 FABP5 FADS3 FAM114A1 FAM117A FAM13A FAM162A FAM162B FAM163A FAM177A1 FAM204A FAM241A FAM32A FARP1 FAS FAT1 FAT4 FAU FBLIM1 FBLN1 FBLN2 FBN1 FBRS FBXL22 FBXL7 FCGRT FDFT1 FDPS FERMT2 FGD4 FGF13 FGF14 FGF7 FGFR1 FGFR4 FGL2 FHIT FILIP1 FILIP1L FIS1 FKBP10 FKBP1A FKBP4 FKBP5 FKBP7 FKBP8 FLII FLNA FMNL2 FMOD FN1 FNDC3B FOS FOSB FOXF1 FOXF2 FOXN2 FOXO3 FRZB FSCN1 FSTL1 FTH1 FTL FUNDC2 FUS FXYD1 FXYD5 FXYD6 FYRD1 FYTTD1 FZD1 FZD4 GABARAP GADD45B GADD45GIP1 GALNT15 GALNT18 GAS6 GBP1 GBP2 GBP4 GDE1 GDI1 GDI2 GEM GFPT2 GGT5 GHR GINM1 GJA4 GJC1 GLG1 GLI1 GLI3 GLIPR1 GLIS3 GLOD4 GLRX5 GLT8D1 GLT8D2 GLUD1 GLUL GNAI1 GNAI2 GNAO1 GNAS GNB1 GNB4 GNG5 GOLGA5 GOLIM4 GPAA1 GPC1 GPI GPNMB GPR63 GPRC5C GPRIN3 GPS2 GPX1 GPX3 GPX4 GPX8 GRAMD1A GRB10 GRHPR GRIA4 GRINA GRIP2 GRK2 GRK5 GRM7 GRN GRSF1 GSDMD GSG1L GSK3A GSN GSTK1 GSTM2 GSTP1 GTF2A2 GTF2F1 GTF2I GTF3A GTPBP6 GUCY1A1 GUCY1B1 GUK1 GULP1 GYPC H1-0 H1-10 H2AC6 H2AJ H2AX H2AZ2 H3-3A H3-3B H4C3 HAAO HABP4 HACD4 HADHA HAGH HAPLN1 HCFC1R1 HDAC5 HDDC2 HDGFL3 HDLBP HEBP2 HEG1 HERPUD1 HERPUD2 HES1 HEXIM1 HEY2 HIC1 HIGD2A HIKESHI HINT1 HINT2 HIPK2 HK1 HLA-A HLA-B HLA-C HLA-E HLA-F HM13 HMCES HMGB2 HMGN1 HMGN2 HMGN3 HNRNPA0 HNRNPA1 HNRNPA3 HNRNPAB HNRNPD HNRNPH3 HNRNPK HNRNPL HNRNPM HNRNPU HNRNPUL2 HOXA10 HOXA11 HOXB2 HRC HRH2 HSBP1 HSD17B10 HSD17B2 HSDL2 HSP90AA1 HSP90AB1 HSP90B1 HSPA1A HSPA1B HSPA2 HSPA5 HSPA8 HSPB1 HSPB2 HSPB6 HSPB8 HSPD1 HSPH1 HTATSF1 HTR1F HTRA1 IARS2 ICAM1 ID1 ID2 ID3 ID4 IDH2 IDH3G IER2 IER3 IER3IP1 IER5 IER5L IFI27 IFI27L2 IFI6 IFIT1 IFITM1 IFITM2 IFITM3 IGF2R IGFBP3 IGFBP4 IGFBP5 IGFBP6 IGFBP7 IK IL16 IL34 IL7 ILF2 ILF3 ILK IMPDH2 INAFM1 ING1 INO80E INSYN2A INTS6 IP6K2 IPO7 IRAG1 IRAK3 IRF1 IRF2 IRF2BP2 IRF2BPL ISCU ISLR ISOC2 ISYNA1 ITGA11 ITGA4 ITGB1 ITGB5 ITM2A ITM2B ITM2C ITPK1 ITPRIPL2 JAG1 JAK2 JAM3 JDP2 JMJD8 JPT1 JTB JUN JUNB JUND JUP KANK1 KANK2 KCNC4 KCNIP4 KCNMB2 KDELR1 KDM5B KHDRBS1 KHDRBS3 KIAA0040 KIAA1217 KIRREL1 KITLG KLF10 KLF11 KLF2 KLF3 KLF4 KLF6 KLHDC8B KLHL23 KMT2A KMT2E KREMEN1 KRTCAP2 LAGE3 LAMA2 LAMA3 LAMA4 LAMA5 LAMB1 LAMB2 LAMC1 LAMP1 LAMTOR1 LAMTOR4 LAMTOR5 LAPTM4B LARGE1 LARP7 LBH LDHB LEO1 LGALS1 LGALS3 LGALS3BP LGALSL LGI4 LHFPL6 LIMA1 LIMS2 LINGO1 LITAF LIX1L LMAN2 LMCD1 LMNA LMO4 LOXL1 LOXL2 LPAR3 LPP LRCH2 LRP1 LRP10 LRP11 LRPAP1 LRRC23 LRRC32 LRRC58 LRRFIP1 LRRN4CL LSM2 LSM4 LSM5 LSM7 LSP1 LTAP1 LTBP1 LTBP3 LTBP4 LTBR LUM LURAP1L LY6E LYSMD2 LZIC LZTS2 MACROD2 MACROH2A1 MAF MAF1 MAFB MAFF MAGED1 MAGED2 MAGEH1 MAGOH MAMDC2 MAML2 MAN1A1 MAN1C1 MAN2B1 MANF MAP1LC3A MAP1LC3B MAP2K2 MAP3K5 MAP3K7CL MAP7D1 MAPRE1 MAPRE2 MARCHF3 MARCKS MARCKSL1 MARK1 MARS1 MARVELD1 MAT2A MAZ MBD6 MBNL1 MCL1 MCRIP1 MCTP1 MCTP2 MDFIC MDH1 MDH2 MDK MEA1 MED13L MEDAG MEF2B MEF2C MEF2D MESD METRN METTL9 MFAP2 MFAP4 MFAP5 MFF MFGE8 MGLL MGMT MGP MGST1 MGST2 MGST3 MICAL1 MICOS10 MICOS13 MICU3 MIDN MIF MITF MKLN1 MLEC MLF1 MLF2 MMADHC MMP11 MMP14 MMP2 MMP23B MORF4L1 MPG MPRIP MRC2 MRFAP1 MRGPRF MRPL11 MRPL18 MRPL2 MRPL20 MRPL21 MRPL27 MRPL34 MRPL38 MRPL41 MRPL43 MRPL51 MRPL57 MRPS21 MRPS24 MRPS26 MRPS34 MRPS6 MRTFA MSN MT1A MT1M MT1X MT2A MTCH1 MTIF3 MTLN MTPN MUSK MXD4 MXRA5 MXRA7 MXRA8 MYADM MYDGF MYH9 MYL12A MYL6 MYL9 MYLIP MYLK MYO1B MYO1C MYO6 MYOC MZT2A MZT2B NAB1 NAB2 NACA NAGK NAP1L1 NAP1L4 NAPA NARS1 NASP NAV2 NAV3 NAXE NBL1 NBPF1 NBPF3 NBR1 NCK2 NCKAP5 NCOA4 NDN NDRG2 NDUFA1 NDUFA10 NDUFA11 NDUFA12 NDUFA13 NDUFA2 NDUFA6 NDUFAB1 NDUFAF3 NDUFB10 NDUFB11 NDUFB2 NDUFB3 NDUFB4 NDUFB6 NDUFB7 NDUFB9 NDUFC1 NDUFC2 NDUFS3 NDUFS4 NDUFS5 NDUFS6 NDUFS7 NDUFV1 NEDD8 NENF NES NET1 NEU1 NEURL1B NFIA NFIX NFKBIZ NFU1 NGF NGRN NHERF2 NHP2 NICOL1 NID1 NIPAL3 NKAIN3 NKIRAS2 NKX2-3 NLGN1 NME1 NME2 NME3 NME4 NNMT NOL7 NOLC1 NONO NOP10 NOP53 NOVA1 NPC2 NPM1 NPTN NPY1R NR1D2 NR2F1 NR2F2 NR2F6 NR3C1 NR4A1 NRARP NREP NRG1 NRGN NRIP2 NSA2 NSD3 NSFL1C NSG1 NT5C NT5C3B NT5DC2 NTAN1 NTF3 NTN4 NTNG1 NUB1 NUBP2 NUCB1 NUCKS1 NUCLEOLIN NUDC NUDT3 NUMA1 NUPR1 NUTF2 NXF1 OAF OAT OAZ1 OAZ2 ODC1 OGDH OGFR OLFML3 OMD OR51E1 OS9 OSBPL10 OSBPL1A OST4 OSTC OTUB1 OXA1L P2RX1 P2RY14 P3H1 P3H3 P3H4 P4HA2 P4HB PABIR1 PABPC1 PABPN1 PACS2 PAIP1 PAIP2 PALLD PALM2AKAP2 PAM PAMR1 PAPPA PAPPA2 PAQR5 PARD6G PARK7 PARM1 PARP10 PARVA PAWR PAXX PBXIP1 PCBD1 PCBP1 PCBP3 PCDH1 PCDH18 PCDH7 PCF11 PCNX1 PCOLCE PCOLCE2 PCYOX1 PDCD5 PDCD6IP PDCD7 PDE3B PDE4D PDE4DIP PDE5A PDE7B PDGFA PDGFRA PDGFRB PDIA3 PDIA4 PDIA5 PDIA6 PDK2 PDK4 PDLIM2 PDLIM3 PDLIM7 PDZRN3 PEAK1 PEBP1 PEPD PFDN5 PFKL PFN1 PGAM1 PGK1 PGLS PGM5 PGRMC1 PHACTR2 PHB2 PHF2 PHGR1 PHIP PHLDA1 PHLDA2 PHLDA3 PHPT1 PHYKPL PI15 PI4KB PID1 PIH1D1 PIK3IP1 PIK3R1 PIN1 PINK1 PITPNC1 PITX1 PKD1 PKDCC PKIG PKM PKN1 PLA2G2A PLAAT4 PLAC9 PLAU PLBD1 PLCB1 PLCE1 PLD3 PLEC PLEKHA5 PLEKHG2 PLEKHH2 PLEKHH3 PLEKHJ1 PLEKHO1 PLK2 PLOD1 PLOD2 PLPP1 PLPP3 PLTP PLXDC2 PLXND1 PMEPA1 PML PMP22 PNKD PNMA1 PNRC1 PNRC2 PODN POLD2 POLD4 POLE4 POLR2A POLR2E POLR2F POLR2G POLR2K POLR2L POSTN PPARG PPCS PPDPF PPFIA2 PPIA PPIB PPIC PPID PPM1G PPP1CA PPP1CB PPP1CC PPP1R10 PPP1R11 PPP1R12B PPP1R12C PPP1R14A PPP1R14B PPP1R15A PPP1R18 PPP1R7 PPP2R1A PPP2R5A PPP3CA PPP3CB PPP4C PRDX1 PRDX2 PRDX3 PRDX4 PRDX5 PRELID1 PRELP PREX2 PRICKLE1 PRICKLE2 PRKAA1 PRKACA PRKAR2B PRKCSH PRMT1 PRMT2 PROCR PROM1 PRPF6 PRPF8 PRR16 PRRC2A PRSS23 PRUNE2 PRXL2C PSAP PSD3 PSIP1 PSMA2 PSMA3 PSMA4 PSMA7 PSMB1 PSMB10 PSMB2 PSMB3 PSMB4 PSMB5 PSMB6 PSMB8 PSMC2 PSMC3 PSMC4 PSMC5 PSMC6 PSMD2 PSMD4 PSMD7 PSMD8 PSMD9 PSME1 PSME2 PSMF1 PSMG2 PTCH1 PTEN PTGDR2 PTGES3 PTGFR PTGIS PTGS1 PTGS2 PTK2 PTMA PTMS PTN PTOV1 PTPA PTPN12 PTPN13 PTPN18 PTPRE PTPRG PTPRM PTTG1IP PTX3 PUF60 PURA PWWP3A PYCR2 QKI QSOX1 QTRT1 R3HCC1 RAB11B RAB13 RAB14 RAB18 RAB2A RAB32 RAB5B RAB5C RABAC1 RAC1 RACK1 RAD21 RAD23B RAD50 RALA RALBP1 RALY RAN RANBP1 RAP2A RAPH1 RARRES2 RASL11A RBBP4 RBBP6 RBCK1 RBFA RBFOX1 RBFOX2 RBM3 RBM4 RBM42 RBMS1 RBMS3 RBP1 RBPMS RBPMS2 RCAN2 RCN1 RCN2 RCN3 RCSD1 REEP2 RER1 REST REV3L REX1BD REXO2 RFTN1 RGMA RGS16 RGS17 RGS2 RGS3 RGS5 RGS7BP RHOA RHOB RHOBTB3 RHOC RIC8A RIPOR2 RNASEK RNF130 RNF150 RNF167 RNF169 RNF180 RNF187 RNF24 RNH1 ROCK2 ROMO1 ROR2 RORA RRAD RRAGA RRAS RSBN1L RSL1D1 RSRC2 RSRP1 RSU1 RTF2 RTL8C RTN3 RTN4 RTN4RL2 RTRAF RUNX1T1 RUNX2 RWDD1 RXRA S100A10 S100A11 S100A13 S100A16 S100A4 S100A6 S1PR3 SAMD11 SAMHD1 SAP18 SARAF SAT2 SBDS SBF2 SCAMP2 SCAND1 SCARA5 SCFD2 SCMH1 SCN7A SCPEP1 SCT SCUBE1 SDC3 SDF2 SDF2L1 SDF4 SDHA SDHC SDHD SDK1 SEC13 SEC31A SEC61B SEC61G SECISBP2L SELENOK SELENOM SELENOP SELENOS SELENOW SEM1 SEMA3D SEMA5A SEPTIN10 SEPTIN4 SEPTIN5 SEPTIN7 SERBP1 SERF2 SERP1 SERPINA3 SERPINB6 SERPINE1 SERPINF1 SERPING1 SERPINH1 SERPINI1 SERTAD1 SESN1 SET SF3A1 SF3B1 SF3B2 SF3B5 SFMBT2 SFPQ SFRP1 SFRP2 SFXN3 SGCA SGCB SGCE SH3BGRL SH3BGRL3 SH3BP5 SH3KBP1 SH3PXD2B SH3RF3 SHISA5 SIK3 SIL1 SIPA1L2 SIRAL2 SIRT1 SIVA1 SKIC8 SKIL SKP1 SLC19A2 SLC1A1 SLC22A15 SLC22A17 SLC23A2 SLC25A23 SLC25A24 SLC25A3 SLC25A39 SLC25A5 SLC25A6 SLC26A2 SLC29A1 SLC2A3 SLC2A4RG SLC35F1 SLC38A11 SLC39A13 SLC39A6 SLC39A7 SLC40A1 SLC43A3 SLC44A1 SLC4A7 SLC5A3 SLC66A3 SLC6A9 SLC75A1 SLC9A9 SLCO3A1 SLIT2 SLITRK6 SLPI SMAD6 SMAP2 SMARCB1 SMARCC2 SMARCE1 SMG7 SMIM10 SMIM41 SMIM7 SMNDC1 SMOC2 SMTN SNAPC2 SNRK SNRNP70 SNRPC SNRPD1 SNRPD2 SNRPD3 SNRPE SNRPF SNRPG SNTA1 SNTB1 SNX17 SNX3 SNX6 SOCS3 SOD1 SOD2 SOD3 SON SORBS2 SORBS3 SOX13 SOX4 SOX5 SOX6 SP110 SPARC SPARCL1 SPATA13 SPATS2L SPCS1 SPIDR SPON1 SPON2 SPPL2B SPPL3 SPRY1 SPRY2 SPTAN1 SQSTM1 SRF SRGAP1 SRM SRP14 SRP9 SRPRA SRPX SRPX2 SRRM2 SRSF2 SRSF3 SRSF7 SRSF9 SSB SSBP4 SSNA1 SSR2 SSR4 SSRP1 ST3GAL1 ST6GALNAC6 STARD13 STAT6 STIM2 STING1 STIP1 STK24 STK25 STK32B STK39 STMN1 STMP1 STOML2 STON1 STRN3 STUB1 STX10 STXBP3 SUB1 SUCLG1 SUGT1 SULF1 SUMO2 SUN1 SUN2 SUPT16H SURF4 SVBP SVEP1 SVIL SYF2 SYNE1 SYNGR2 SYTL2 TACC1 TADA3 TAF10 TAFA2 TAGLN TAGLN2 TALDO1 TAMALIN TAPBP TAX1BP3 TBC1D1 TBC1D2B TBCB TBX2 TCAF1 TCEA2 TCEAL4 TCERG1 TCF12 TCF21 TCF4 TCF7L1 TCIM TCTN1 TEAD1 TEAD2 TECR TERF2IP TES TESC TET1 TFPI TGFB1 TGFB2 TGFBI TGFBR2 TGFBR3 TGM2 TGOLN2 THAP11 THBS1 THBS2 THOC3 THRA THRB THSD4 THY1 TIA1 TIAL1 TIMM17B TIMM8B TIMP1 TIMP2 TIMP3 TINAGL1 TIPARP TLE4 TLE5 TLN1 TLN2 TM4SF1 TM9SF2 TMA7 TMCO1 TMED1 TMED10 TMED3 TMED9 TMEM108 TMEM109 TMEM119 TMEM132C TMEM147 TMEM14B TMEM14C TMEM158 TMEM176A TMEM176B TMEM179B TMEM203 TMEM205 TMEM219 TMEM230 TMEM256 TMEM258 TMEM259 TMEM35B TMEM51 TMEM98 TMOD3 TMSB10 TMSB4X TMTC2 TNC TNFAIP2 TNFAIP8 TNFRSF10D TNFRSF1A TNFSF10 TNFSF12 TNFSF13B TNIP1 TNPO1 TNRC18 TNRC6B TNRC6C TNS3 TNXB TOB2 TOMM20 TOMM5 TOMM6 TOMM7 TOX TOX2 TP53I11 TP53INP2 TPCN1 TPI1 TPM1 TPM2 TPM3 TPM4 TPPP3 TPR TPRG1L TPST1 TPT1 TRA2B TRABD2B TRAM1 TRAPPC1 TRAPPC5 TRERF1 TRIL TRIM22 TRIM27 TRIM28 TRIM44 TRIM8 TRIO TRIP6 TRIQK TRIR TRMT112 TRPA1 TSC22D1 TSC22D3 TSHZ2 TSLP TSPAN33 TSPAN4 TSPO TSR3 TTC28 TTC3 TUBA1A TUBA1B TUBA1C TUBB TUBB4B TUFM TUSC1 TUSC3 TWF2 TWIST2 TWSG1 TXN2 TXNDC17 TXNIP TXNL1 TXNL4A TYMP TYW3 UAP1 UBA1 UBA52 UBB UBE2D1 UBE2D2 UBE2E3 UBE2I UBE2J1 UBE2L3 UBE2M UBE2S UBL5 UBQLN2 UBTF UBXN1 UFC1 UFD1 UGCG UGGT2 UNC50 UNC5B UNC5C UNC5D UQCR11 UQCRB UQCRC1 UQCRC2 UQCRFS1 UQCRH UQCRQ URI1 USE1 USP11 USP15 USP22 USP53 UST UXT VAMP2 VAMP5 VASN VAT1L VCP VDAC2 VDAC3 VEGFA VEGFB VGLL4 VIM VKORC1 VMP1 VPS28 VPS29 VPS51 VPS72 VSIR VSTM4 WASF2 WBP1 WBP2 WDR1 WDR13 WDR41 WDR83OS WFDC1 WLS WNT2B WNT4 YAF2 YAP1 YBX1 YIF1A YIF1B YPEL2 YPEL3 YWHAB YWHAH YWHAQ ZBTB16 ZBTB20 ZBTB7A ZC3H15 ZCCHC24 ZCRB1 ZEB2 ZFAND3 ZFAND5 ZFHX3 ZFP36 ZFP36L1 ZFP36L2 ZFYVE21 ZMIZ1 ZMYND11 ZNF106 ZNF362 ZNF428 ZNF503 ZNF511 ZNF536 ZNF618 ZNF703 ZNFX1 ZP1 ZSCAN18

Column: 41467_2026_75231_MOESM23_ESM.xlsx-Supplementary_Data_21-names
Genes (21): ADIRF ANO2 ARL17B B2M CCDC178 DUSP6 DYSF EPB41L4A HLA-A HSPG2 IGFBP7 INSR MAGI1 NPC2 NUAK1 PDE7B PLXNA2 PRSS23 SEC14L1 SESN3 VWF

Column: 41467_2026_75231_MOESM25_ESM.xlsx-Supplementary_Data_23-gene_a
Genes (25): ADCYAP1 AMH ANXA1 BST2 CD40LG CD44 CD48 CDH1 CLU CSF1 CTSG FN1 FTH1 IL18 KITLG L1CAM LIF NGF NTF3 PECAM1 PTHLH SEMA4D THBS1 TNFSF10 TNFSF12

Column: 41467_2026_75231_MOESM25_ESM.xlsx-Supplementary_Data_23-gene_b
Genes (36): ADCYAP1R1 AR CD244 CD36 CD38 CD72 CSF1R CYSLTR1 CYSLTR2 F2RL3 FPR1 FPR2 FPR3 GPR17 KIT KLRG1 LILRA4 NTRK1 OXER1 PLXNB1 PLXNB2 PLXNB3 PTH2R PTPRC SCARA5 SELE TNFRSF10A TNFRSF10B TNFRSF10C TNFRSF10D TNFRSF11B TNFRSF12A TNFRSF25 TYROBP VIPR1 VIPR2
